Source: Rummagene, which extracts columns of genes from supplementary tables. Genes are given as human symbols even where the study used another organism, and not in the table's order.

Genes (30): APOE CLU FERMT2 RIN3 ACE GRN CCDC6 CASS4 SORL1 HAVCR2 AGRN CLNK TREM2 CD2AP TNIP1 SHARPIN ABI3 ABCA7 APH1B NCK2 CD33 CR1 MS4A4A HLA-DRB1 APP NTN5 ADAM10 TMEM106B BIN1 PICALM
Column: v1.xml-Table_2-Gene

Paper: PMC9534315
